Paper: PMC11430152
Gene lists read by software from the paper's tables and supplementary files (Rummagene). Names were converted to human gene symbols, whatever the organism studied; row order is not kept.

Column: biomimetics-09-00561.nxml-Table_9-Unnamed_0; biomimetics-09-00561.nxml-Table_10-Ours_vs
Genes (6): C4A, C9, C6, C7, C3, C5
